Source: Rummagene, which extracts columns of genes from supplementary tables. Genes are given as human symbols even where the study used another organism, and not in the table's order.

Genes (17): ABCA7 BIN1 CASS4 CD2AP CELF1 CLU CNN2 CR1 FERMT2 INPP5D MS4A2 NME8 PICALM PTK2B SLC24A4 SORL1 ZCWPW1
Column: DAD2-13-e12226-s001.docx-0-Closest_gene_s
Caption: clinical assessment in individual cohorts. Further details of these cohorts can be found in **supporting**  Supplementary information  Click here for additional data file

Paper: PMC8339682
